Gene lists read by software from the paper's tables and supplementary files (Rummagene). Names were converted to human gene symbols, whatever the organism studied; row order is not kept.

Genes (12): CEBPB, FOXA1, FOXC1, KLF5, NR4A2, POU2F1, RUNX1, SOX10, SOX2, SRF, TBR1, YY1
Column: 12985_2025_Article_2967.nxml-Table_5-The_affected_transcription_factor_binding_sites

Paper: PMC12574235
